Gene lists read by software from the paper's tables and supplementary files (Rummagene). Names were converted to human gene symbols, whatever the organism studied; row order is not kept.

Genes (343): DPP10 AGER DECR1 TFF2 IL5 FKBP1B PTX3 LY9 HGF NFASC IFNG MZB1 CD6 AOC1 LAMP3 KRT19 IL17A IL15 MEGF10 COL9A1 PLAUR BANK1 LRRN1 METAP1D ACTN4 CD4 PDGFB FCRL3 MGLL SMPDL3A B4GALT1 MATN2 CCL20 FGF5 HCLS1 TRAF2 PKLR IL5RA ENPP7 MAPK9 GALNT3 CCL4 IL17RB PREB KLRB1 ARHGEF12 TNF EPCAM IL4R SLAMF7 PAPPA TNFRSF13B EGLN1 RABGAP1L PRKAB1 OMD ANXA11 CST7 SULT2A1 PCDH1 REG4 TNFRSF11A CCN2 SKAP2 PON3 CLEC4A HSPA1A CCL22 LAMA4 NME3 MILR1 PRSS8 SAMD9L MERTK BCR VEGFD LY75 IL10RB WNT9A CCL21 TREM2 IL10RA PRDX3 TBC1D5 CD58 CLEC4C CD40LG ITGA11 CXCL6 IL17F PSIP1 FXYD5 FLT3LG MANF MPIG6B FSTL3 FABP9 ESM1 TNFRSF4 HPCAL1 ANGPTL4 PTPN6 RAB6A IL20RA IL7 OSM TNFAIP8 SPINK4 CXCL9 CTSC PSPN LGALS9 LSP1 BCL2L11 IFNGR1 CD160 LIFR SCRN1 PARP1 TRIM5 SIGLEC10 VASH1 SIGLEC1 CCL23 SIRPB1 CCL26 GZMB AXIN1 IL6 TANK CTRC IL17C TNFSF13 CD79B CCL3 LTBR EIF4G1 LAT ATP5IF1 LGMN LILRB4 CXCL10 NPPC IL1RN IL10 PPP1R9B CNTNAP2 MVK CXCL12 SCGB3A2 CRHBP HLA-DRA MLN ADGRE2 ITGB6 IL32 NUB1 CXADR IRAK1 IL3RA IDS HLA-E SERPINB8 IL16 ADAM23 CCL11 ROBO1 CD48 CCL7 CXCL3 DNAJA2 NTF3 DAG1 NCK2 CRKL LAP3 BTN2A1 CTSO PTH1R AGRN ENPP5 DNER ADA IKBKG FCRL2 WFIKKN2 PLXNA4 CEACAM21 EGF PNPT1 FST YTHDF3 SIT1 CASP2 FCRL6 C1QA SMOC2 HSD11B1 EDAR NELL2 CLEC4D JCHAIN PSMG3 EPO CD244 PLA2G4A SHMT1 TIMP3 NT5C3A TPP1 SPON1 FABP1 WAS FASLG MMP10 EPHA1 CXCL8 NCR1 GAL BID PRELP CD84 LGALS4 SH2D1A GMPR FGF19 TGFB1 TGFA TNFRSF14 CHRDL1 LTA ITGA6 DAPP1 TNFSF11 SCG3 PADI2 BTN3A2 CDSN MYO9B SLAMF1 GOPC TPSAB1 SELPLG DFFA RAB37 PRDX5 CD40 IL36R PNLIPRP2 CDON TNFSF12 AMN CSF3 OSCAR FCAR LY6D ANGPTL2 NFATC1 MMP1 VEGFA SRPK2 AMBN NUDC CRIM1 F2R CD200 CRELD2 PTPRM ERBB3 CXCL14 CD22 LAIR1 CXCL17 KYNU MEPE IL15RA FIS1 TNFRSF11B COLEC12 CD70 CLSTN2 GZMA CLIP2 BACH1 NCF2 PGF ICA1 SPINT2 IFNLR1 CCL28 TNFSF10 PDLIM7 KLRD1 IRAK4 CLEC7A PROK1 SLC39A5 CXCL1 CD83 ICAM4 DNPH1 HEXIM1 SCGN ENAH GLOD4 CD200R1 TPT1 AGRP PIK3AP1 CCL17 CLEC4G IL17D CCL13 SPRY2 TNFRSF13C GBP2 CSF1 DBNL MAP2K6 SCGB1A1 ITM2A TRIM21 IL1B IL12B MGMT IL22RA1 CRLF1 LHPP IL18R1 CKAP4 NBN CD276 CCL24 IL12RB1 IL1R2 FGF2 IL18 STX8 FOXO1 BSG ISM1 CCL25 TLR3
Column: 40168_2024_1919_MOESM2_ESM.xlsx-Sheet_1-Unnamed_1

Genes (45): LGALS9 IL6 CD22 IL10RB CD48 TNFRSF4 SIRPB1 CRHBP PGF TNF WFIKKN2 LAIR1 CLEC7A KLRB1 IL1RN PADI2 CD79B AMBN IL12B SIGLEC10 TNFRSF13B CKAP4 CXCL9 FCRL2 CCL20 PLAUR IL15RA ADAM23 AOC1 IL17A OSCAR CCL11 HGF PAPPA FGF5 CCL22 FLT3LG CCL25 IL10RA PSPN LTBR TNFSF11 FCAR TNFRSF13C NCR1
Column: 40168_2024_1919_MOESM3_ESM.xlsx-Hoja1-Table_S3_Description_of_the_Differentially_Expressed_Inflammatory_Proteins_DEIPs

Genes (46): TNFRSF4 CKAP4 FCAR CD48 CRHBP TNF CCL20 IL17A PAPPA IL10RA IL12B CCL11 CLEC7A OSCAR AOC1 TNFRSF13B KLRB1 PADI2 IL10RB ADAM23 TNFRSF13C IL15RA FLT3LG HGF CD79B CCL25 LGALS9 FCRL2 PSPN AMBN PGF IL20 CXCL9 PLAUR NCR1 LTBR CCL22 CD22 WFIKKN2 SIGLEC10 FGF5 IL6 SIRPB1 LAIR1 IL1RN TNFSF11
Column: 40168_2024_1919_MOESM4_ESM.xlsx-Annotation-Unnamed_6

Genes (26): SIRPB1 IL6 PADI2 AOC1 CCL20 CCL11 CLEC7A AMBN FLT3LG CCL22 TNFSF11 HGF IL1RN FGF5 IL17A IL10RA IL15RA WFIKKN2 PLAUR LGALS9 SIGLEC10 CXCL9 ADAM23 TNFRSF4 IL12B FCAR
Column: 40168_2024_1919_MOESM6_ESM.xlsx-Sheet_1-Unnamed_2

Genes (37): PSPN AOC1 PADI2 IL15RA CD22 CCL20 IL1RN AMBN OSCAR IL17A LGALS9 CLEC7A IL10RB ADAM23 WFIKKN2 FLT3LG TNFRSF13B CCL22 HGF FGF5 SIRPB1 SIGLEC10 IL12B FCAR CCL11 LAIR1 IL10RA CD79B NCR1 IL6 CCL25 TNFSF11 TNFRSF4 PLAUR CXCL9 LTBR CD48
Column: 40168_2024_1919_MOESM8_ESM.xlsx-Sheet_1-Table_S8_Groups_of_bacterial_taxa_that_significantly_correlate_with_each_of_the_46_differentially_expressed_inflammatory_proteins_DEIPs

Genes (43): LAIR1 IL10RA CCL20 CD79B PLAUR IL12B TNFSF11 CRHBP PAPPA AMBN TNFRSF13C IL1RN TNF CXCL9 SIRPB1 LTBR PADI2 PSPN PGF SIGLEC10 TNFRSF13B KLRB1 FGF5 CD22 FCRL2 CLEC7A CCL25 CCL22 IL15RA OSCAR NCR1 LGALS9 WFIKKN2 CCL11 ADAM23 IL10RB HGF CKAP4 IL6 CD48 AOC1 TNFRSF4 FCAR
Column: 40168_2024_1919_MOESM11_ESM.xlsx-Function_gene__counts-Table_S11_Groups_of_bacterial_genes_that_significantly_correlate_with_the_differentially_expressed_inflammatory_proteins_DEIPs

Paper: PMC11494993
